Paper: PMC2821358
Source: Rummagene, which extracts columns of genes from supplementary tables. Genes are given as human symbols even where the study used another organism, and not in the table's order.

Column: 1476-4598-9-3.nxml--Gene
Caption: progression-related gene classifier for NMIBC, and 3 in progression-related gene classifier for MIBC (Table **2**)  Correlations Between Microarray Data and RT-PCR Data for 14 Selected GenesMGC34830FANCBCASP8AP2S100A8CELSR3PFKFB4HMOX1MTAPMGC17624KIF1ACOCHCDH3DSC3PPP1R14C
Genes (12): CASP8AP2, CDH3, CELSR3, COCH, DSC3, FANCB, HMOX1, KIF1A, MTAP, PFKFB4, PPP1R14C, S100A8
